Paper: PMC6668847
Source: Rummagene, which extracts columns of genes from supplementary tables. Genes are given as human symbols even where the study used another organism, and not in the table's order.

Column: pcbi.1007185.s004.xlsx-Sheet1-Gene_symbols
Caption: be mapped to the metabolic genes present in Recon 2.2 (99.4% of coverage) [26]. **S3 Table**  List of genes of Recon 2.2 missing in HPA dataset.(XLSX)  Click here for additional data file
Genes (9): ABO B4GAT1 NME4 GALNT4 ATP5MF SRD5A2 CYP4F8 SLC38A3 TPSB2
